Paper: PMC9886955
Source: Rummagene, which extracts columns of genes from supplementary tables. Genes are given as human symbols even where the study used another organism, and not in the table's order.

Column: 41420_2023_1325_MOESM12_ESM.xlsx-H6_14AvsH6_NC-Unnamed_2
Caption: proteins, including 259 upregulated proteins and 345 downregulated proteins (Fig. 5A, B and Table **S2**)  Table S2
Genes (598): AAMP AARSD1 ABCC4 ABCF2 ABRAXAS2 ABT1 ACADS ACKR3 ACOT9 ACOX2 ACOX3 ACP7 ACVR1 ADGRG1 ADISSP ADSL AFG2B AFTPH AGPAT3 AGXT AHNAK AHSA1 AK4 AK6 AK8 ALAS1 ALCAM ALDH1L1 ALDH2 AMACR ANKAR ANKZF1 ANP32E ANPEP ANXA1 ANXA4 APEX1 APLP2 APOC1 APOE APP AREG ARFIP1 ARHGDIA ARL13A ARL8B ARMC6 ARPC4 AS3MT ATG4B ATIC ATP13A5 ATP6V0A1 ATP6V0D1 ATP9A AURKAIP1 B2M B4GALT4 BASP1 BAZ1B BCAM BCCIP BCORL1 BRAT1 BRIX1 C18orf63 C2orf72 C6orf120 C8orf82 CA4 CACYBP CALCOCO2 CAPN13 CBR4 CCDC137 CCDC59 CCN1 CCNB1 CD151 CD40LG CD59 CD63 CD99 CDC50A CDK7 CDK9 CDKAL1 CEP295 CFAP65 CGAS CHEK2 CHFR CHTOP CIAPIN1 CKS1B CLDN3 CLDN6 CLIC1 CLP1 CLSTN3 CLUH CMTM6 CNBP CNOT3 COL12A1 COL18A1 COL2A1 COX7A2 CPA6 CPD CPN2 CRABP2 CRB2 CRB3 CRIM1 CSE1L CSNK2A1 CST1 CST3 CTBP2 CTHRC1 CTSA CTSD CTSV CWF19L1 CXADR CXXC5 CYB5A CYCS CYP4X1 DAAM1 DARS2 DBT DCD DCUN1D5 DDX20 DDX54 DECR1 DENND10 DENR DGAT1 DGLUCY DHPS DIS3 DKK1 DNAJC7 DNASE2 DNMT1 DPH2 DPM3 DPY19L1 DRG2 DSC1 DUS1L DUT DYRK4 DYSF EDA EIF2AK4 EIF2D EIF3M EIF4A1 EIF4G1 EIF5A ERAP1 ERCC2 EVC F11R F2RL1 FABP5 FAM131B FAM161B FAR2 FARSB FBLN1 FBXL20 FDPS FDXR FEN1 FGA FGFR4 FGG FHIT FKBP1A FKBP9 FMNL2 FRAS1 FREM2 FTL GAL3ST2 GALNT2 GAP43 GBA1 GCLC GEMIN5 GEMIN6 GEMIN7 GGPS1 GLDC GLIPR2 GLRX3 GMPS GNA13 GNAI2 GOLGA5 GOLIM4 GPC1 GPC3 GPC4 GPI GPX4 GRIA2 GRN GTF2E1 GYG1 H1-0 H1-10 H1-2 H1-4 H1-5 H3-7 H4C1 H6PD HAPLN3 HARS1 HGD HIBADH HINT2 HK2 HMCES HMGB1 HMGN2 HPS3 HSDL1 HSP90AB1 HSPA1B HSPA4L HSPG2 IDH2 IFNGR1 IGF2R IGFBP2 IGFBP7 IGSF3 IHH IKBIP ILKAP IMPDH1 ITM2B ITM2C ITPA ITPR3 IVNS1ABP JMJD6 JUNB KDM5C KIAA0319L KPNA4 L3MBTL3 LAMA1 LAMA5 LAMB2 LAMP1 LARP1B LDHA LGALS3BP LMNA LNPEP LRP1 LRP2 LTA4H MACROH2A1 MACROH2A2 MAD2L1 MAGEA11 MANBA MAP1B MAT2A MCMBP MCPH1 MDK MED12L MELK MELTF METTL1 METTL17 MFF MFGE8 MICAL2 MIS18A MLH1 MME MMP14 MPI MPLKIP MRFAP1 MRPS15 MSMO1 MSTO1 MT1A MT1E MT1F MT1H MT1X MT2A MTMR6 MTPN MTRR MVP MXRA8 MYG1 MYL9 NAA10 NAA25 NAALAD2 NACAD NACC1 NADK2 NAGPA NDFIP1 NDOR1 NDUFB5 NEU1 NEXN NIN NIPSNAP2 NME2 NNT NPC2 NRIP3 NT5DC1 NTMT1 NUDCD1 OAT OCLN OGA OSTM1 P3H2 PA2G4 PALLD PAPOLA PC PCBP3 PCK2 PCMTD1 PDPR PDRG1 PDZK1 PFAS PFDN2 PFDN5 PGAM1 PGK2 PGP PGRMC1 PHLDB2 PLCB3 PLCL2 PLPP1 PLPP3 PLSCR1 POLB POLD1 POLD3 POLR3A POLR3D POLR3E POLR3G PPA1 PPAN PPAT PPIC PPL PPM1G PPME1 PPP6C PRIM1 PRKAA1 PRMT3 PRMT9 PRPF38B PRSS8 PSEN1 PSME3IP1 PTMA PTTG1IP PUS7 QTRT1 RAB17 RAB27A RAB3B RAB5B RACK1 RAD17 RALB RALGAPA2 RAP1A RBM28 RBM34 RCCD1 RCN1 RDX REEP6 REST RFC5 RIMOC1 RIOK1 RIPK4 RMP64 RNF10 RNF167 RNF170 RNMT ROR1 RPAP3 RPIA RPL10A RPL13 RPL13A RPL14 RPL15 RPL17 RPL18 RPL18A RPL19 RPL23A RPL24 RPL26 RPL27 RPL28 RPL29 RPL3 RPL34 RPL35 RPL36AL RPL4 RPL6 RPL7 RPL7A RPL8 RPRD1A RPS11 RPS24 RPS6 RPS6KA3 RPS8 RPS9 RPUSD2 RSBN1 RSL1D1 RSRC2 S100A10 S100A13 S100A14 SAE1 SBDS SCARB2 SDHB SEMA4D SEPHS1 SEPTIN10 SERINC1 SERPINA1 SERPINB6 SFT2D2 SGO2 SH3GLB2 SH3PXD2B SLC1A4 SLC25A18 SLC25A24 SLC2A3 SLC35B2 SLC35F6 SLC38A1 SLC38A10 SLC38A2 SLC38A7 SLC39A1 SLC44A1 SLC47A1 SLC6A15 SLC7A7 SLC9A7 SLX4 SMARCAD1 SMG1 SMPDL3B SMYD5 SNRNP48 SORD SORL1 SOWAHC SPATA20 SPEF2 SPG21 SPINK1 SPINT2 SPPL2A SPRING1 SPTLC3 SQSTM1 SRM SRSF2 SSB SSBP1 ST14 STAM STK17B STRAP STRIP1 STS SUCLG2 SYNE3 SYTL2 TAX1BP1 TBCA TCF3 TCP1 TDP2 TECPR2 TFRC TGOLN2 TINAGL1 TKT TLE4 TM7SF2 TM9SF1 TMBIM1 TMEM106A TMEM106B TMEM128 TMEM164 TMEM41B TMEM65 TMSB10 TNFRSF19 TNPO2 TOLLIP TOM1L2 TOMM34 TPCN1 TPM2 TPP1 TPT1 TRIT1 TRMT1 TRNT1 TRPM7 TSC1 TSPAN14 TSPAN3 TSPAN6 TTC21B TTC27 TTC3 TTLL12 TUBB2A TYMS UAP1 UBAP2 UBE2D2 UBE2E1 UBE2M UBE2S UBE2T UBE3A UBR7 UBXN1 UCK2 UNC13C UNC5B UROD USP26 UTP11 VAMP7 VAT1 VBP1 VIRMA VLDLR WBP2 WDHD1 WDR73 ZC3H15 ZC3H7A ZC3HAV1 ZDHHC5 ZFAND5 ZFAND6 ZNF174 ZNF185 ZNF430 ZNF48 ZNF512 ZNF600 ZNF608 ZNF703 ZNF836
